Source: Rummagene, which extracts columns of genes from supplementary tables. Genes are given as human symbols even where the study used another organism, and not in the table's order.

Genes (675): ZNF878, SLC3A2, EPG5, KAT6B, SLCO6A1, ZNF416, DGKE, ZDHHC7, SORBS2, CBX3, PAK4, TBL1XR1, SLC16A10, TICAM1, FBXW7, MYO1A, ATP6V1B1, ARID1A, CBLL1, ALDH1A3, PXDN, GAS6, FKBP9, PDZD4, TMEM132D, EIF3J, NTAN1, OR7C1, FRMD4A, SORL1, ZFHX3, HOXD8, PARD3B, PRMT2IP, PLOD3, PNPLA7, PRSS36, FHDC1, CDH10, LMAN1, CAB39L, PGAP4, HNRNPUL1, VIRMA, PAFAH1B1, SENP6, NOL4L, WDR87, CSMD3, RNF25, PRP4K, PAX6, FILIP1L, EAPP, KMT2B, CHRM3, EIF2A, ASXL3, CNTN6, SPATA31G1, CCDC15, DNAJC1, AFG2B, SMTN, BMPR2, AGAP1, CAMTA2, SYNJ2, ZNF735, KCNC1, SHFL, COL11A1, PIK3R1, RAPGEF5, SLC11A2, CSF3R, ATP2A1, DPAGT1, OPLAH, CCDC80, ZDHHC8, YBX2, PTPN4, PLEKHA7, ARHGAP22, SLTM, DDX27, PPP2R5D, MAP3K4, BICRAL, RNF31, KCNA4, INPPL1, LDLRAP1, ESCO1, GCC2, SPAG17, ADGRA2, AGGF1, HTR2C, LINGO4, IFFO1, ZMYM2, RGS12, DDC, SHPRH, TSPAN10, ADAMTS3, ATF5, SREK1IP1, MCF2, RING1, WDR47, PKN2, TTI1, PVRIG, RNF217, ZFHX4, KIF21A, KNTC1, AKAP7, CCDC148, ATAD2B, MCPH1, CDX2, OR51E2, PPP2R3B, MAP9, ABLIM2, AKAP9, PTEN, KMT2E, BEND3, RFX5, GLI3, COL5A1, NUCB2, TMEM25, TNPO1, CDC7, PLAGL2, CNIH1, OCA2, CPEB2, CRYGA, TCF7, FAHD2B, CETN3, CLMN, IPO11, RAD51AP2, SLC26A7, SGO2, UGT1A4, SETDB2, ACE, AADACL3, FUBP3, FGF13, CBLN3, NIPBL, ZNF174, AMY2B, DPYD, FOCAD, ZNF880, OR5M3, MYOCD, LARP7, CHD3, IQSEC2, ZMIZ1, CNTN4, ACIN1, MBD6, BACE2, SCRIB, ZC3H18, ALPK2, VHL, RNF43, CD4, GSE1, UBR4, OSBPL1A, SLC16A1, LZTS2, CCAR2, ZNF48, SGK3, ZNF365, UBQLN2, PLCB3, NSRP1, MYO16, FOXA2, GPR160, OCIAD1, ZC3H13, ALX4, PLXNB1, FASTKD3, ALG12, OR7E24, NOL6, NFASC, NOAZFP, ATXN2L, FSTL4, B3GNT5, KIF26A, CYC1, B3GLCT, SALL4, MKI67, VASH1, KDM2B, XYLT2, MTSS2, IWS1, CHD7, ZNF469, CCT8L2, ZFC3H1, MESD, JMJD1C, NSD1, KIAA0040, DOCK8, NRIP1, TOP2B, SPEG, WNT16, TEX15, ABCA12, SLC12A7, GNG12, MRTFB, FIRRM, TRAM1L1, ANK3, BICRA, LTBP2, CARD11, DMTN, SAMD9L, LARP4B, XPOT, PPP1R26, ZNF776, JAG2, SMO, CNOT1, TNRC6C, COBLL1, BRSK1, EPPK1, CSTF3, OR4K5, SOX13, MEGF8, PYGO2, NKAPD1, ELF3, RAB42, HIC2, TLR10, ALG8, HTR1F, WNK4, MAP1A, PPP1R9A, NOSTRIN, DDX10, SDAD1, ZNF638, TFAP2B, MICAL3, OTX2, DYRK1A, ARFGAP2, SRCAP, R3HDM2, AHCTF1, FER, BCORL1, WDR55, RB1, ADD3, CBX8, RHOQ, FOXN3, SENP1, PMEPA1, CHLSN, NBN, SEL1L3, DDX39B, CD93, INF2, ITGAV, NLK, UBR5, ESRP1, ASCL4, AHDC1, KMT2C, UBB, SLC7A10, SV2A, NFE2L1, NRG1, FBXO34, KCTD3, HTT, COL6A3, ZNF831, RNF6, PTPRT, ATP13A3, ANKRD20A1, KATNIP, KMO, PCLO, KCP, SLC27A3, CCDC38, CCDC7, MAP7D3, NOS3, MARCHF7, RAI1, PHACTR2, SF3B2, GLI1, SMC3, CENPC, ZNF106, CDC42BPG, FHOD3, CELSR1, BAZ1A, POP1, WDR5, ZNF506, MFRP, ACVR2A, SCAF1, ST8SIA6, TNS2, CLDN6, GRM8, LNPEP, B4GALNT4, RP1, ZNF30, MIER3, SLC67A2, CHD4, PHF21A, RASA2, POLR1F, UPF3A, CLCN3, ZDBF2, CENPF, CEP290, AK9, NCSTN, APC, UGCG, MST1R, CDH24, AXIN2, PSME4, IFIT1, SERPINI1, LHX1, MIS18BP1, STK11, TBX4, EPC2, ZFP37, PBRM1, SETD1B, HCRTR2, TOP3A, HNRNPL, RAPGEF2, KANSL1, TMEM185B, SCLT1, PTPN23, HCFC2, ABCC5, CASP5, BARD1, PCDHGC3, KIRREL2, TEAD2, DGKD, ARHGEF17, ENTPD2, KLF3, FBXO43, QKI, SVIL, RUNX2, CTCF, GNAZ, C1R, ZNF540, ATG2B, ZBTB7C, TTK, PRRG1, SPRTN, FCHO2, BRAF, AP2A2, GATA3, FAM47C, FOXM1, AP3B1, DLAT, AMER1, AGO2, FCRL3, FUBP1, DTX4, MXRA8, FAHD2A, LY75, ARHGAP5, NPM1, COL7A1, HAUS6, ARL14EP, LARGE2, MICALL2, EFHC1, ILK, ZBTB20, HNF1A, RPRD2, PHF20L1, MDN1, CCDC160, RTKN2, ADAM21, RAVER1, JAK1, GJB3, MVK, EPHA2, SPECC1, NBEAL1, DNAI4, TBC1D22B, LCP2, SOX9, CTSC, TRIP12, TMEM232, ATP10D, NES, TAF1L, OR52A5, PRPF40B, PAX2, ASXL1, MXD3, CCDC9B, POLM, OR6K2, ZNF609, NOD2, ABTB3, CNGA1, DDX17, CAMSAP3, AVPR1A, DYNC1I2, ABCA10, WNT1, BAIAP2L1, VPS33A, ISM1, SMC2, ADNP2, XRN1, DOCK3, EXOC1, LRRC43, RNMT, PPP1R12C, CASD1, CLDN9, NPAT, USP26, MDGA2, MPRIP, STAMBPL1, ANKRD26, RPL22, SMC6, RGS20, FAM178B, CLEC16A, PRKDC, TNRC18, SOX7, MINAR1, ZMYND8, CDKN1A, KANSL1L, CABP5, CLASRP, PDE3A, DNAJB7, DLGAP3, ZNF701, RNF111, ITGB8, SCAF4, FAH, DYRK4, TP53, KLHL14, CEP76, SLC16A4, ZRANB3, TCF12, PCDH19, FLNB, CTNNBL1, PPP1R36, TRIM51, TSPEAR, HERC2, ZNF750, CCDC73, RTL1, EFNB3, PRKAA2, RTN4, HLA-B, PTCH1, GUF1, SCN11A, CIC, RBM27, ASH1L, ADAMTSL4, ZNF44, RNF128, AP1S1, YLPM1, MAP7D1, UGT1A6, SP140, USP21, OSMR, MFN2, ZMYM1, NCOR2, MSH3, MRI1, BZW1, SRCIN1, KSR2, JARID2, ALDH3A1, ARAF, MAGEE2, MECOM, GRIN2A, ARID4B, TOP2A, NHLRC1, TTF1, BCL9L, CLSTN3, KMT2D, ABCC4, MTMR9, RBM10, EBF3, COL6A5, BLTP3A, RAB14, RBM6, TVP23A, KRTAP25-1, RIF1, RADIL, PPP6R2, KCND2, MMP3, EPHA3, PODN, DDX60L, CYP51A1, PCED1B, GPR171, HDLBP, HDAC4, ABCB6, SSBP4, SLC8A2, NBEA, EPHX2, CACNA1A, MYBL1, SMAD7, CNTLN, PHF2, ZNF124, CD3G, ATRIP, NELFE, DAZAP1, WRN, HDGF, TUT4, TMEM94, HPS1, ZFP36L2, CACNA1H, CROT, SH3PXD2A, CWF19L2, TGIF1, NWD2, AJUBA, SH3KBP1, ADAM30, GRM1, NFRKB, PEAR1, SLC71A1, SRFBP1, RTCB, LRRC41, PLEKHA6, SEC31A, ZNF358, MYCN, DLK1, FSD2, EDNRB, ADGB, ERVMER34-1, TLCD3B, KCNB2, PLXNA1, SLC60A2, NOX5, TCF7L2, CNOT9, WASHC2C, GABRD, TSPYL2, PSD, CDKN2A, MIDEAS, NOVA1, COIL, ARID5B, WT1, CIMIP1, KLC2, TMEM60, EPS8L3, CLCN4
Column: Table1.xlsx-Table_S1-Unnamed_1

Paper: PMC12119627
